Paper: PMC10183026
Source: Rummagene, which extracts columns of genes from supplementary tables. Genes are given as human symbols even where the study used another organism, and not in the table's order.

Column: 41467_2023_38374_MOESM3_ESM.xlsx-Supplementary_Data_1-Supplementary_Data_1_top_EAML_candidate_genes_of_Full_Men_and_Women_cohort
Caption: To identify genes underlying LOAD we studied 2729 AD patients and 244**1**  Supplementary Data 1-3
Genes (252): CTNNAL1 EHBP1L1 NACAD ZFP69 KRTAP3-2 STK31 SWSAP1 THAP3 ZNF224 MROH1 FCAR TRAF3IP2 ABCC10 ACSL5 ANKRD18B C2CD3 EFCAB3 DCLRE1B KCNMB1 CHDH STEAP2 DOCK4 SLC67A2 KLHL38 PELO PTX4 ERN1 THG1L CINP ZNF382 SLC6A15 GZMA INPP1 TARM1 PTGDR2 ARL5C MYSM1 CRB2 CYBC1 VEZT POLD1 METTL22 SCFD2 C14orf39 ARHGEF4 RHBDF2 IL17RE OR4D9 TAAR8 RALGAPA1 FBXW8 MCTP1 CD300A CRELD2 APOE GPR83 EEF2K CCNJL INSYN2A CFAP65 HEATR5A SBSPON CCDC183 PVR CFAP157 CDC20B BCL2L15 NAXE PILRA PPT2 ADCK2 PRLHR CAPN12 NCOA7 GJA3 PRKAG3 GDF5 CIB4 ILF3 TECPR2 PSMF1 SH2D3A PRSS57 AUNIP NSUN2 IFITM5 OR2T3 GLIS3 STEAP1B WFDC5 CLEC3A LDHAL6B CCDC178 ERCC6L2 LRRC71 STH ZNF707 RNF43 CYP20A1 SLC10A6 OR4N2 FSIP1 CNOT3 FAM193B DTL IQCF6 SVIL ZNF3 LPO SOWAHA C8G OR5AP2 MBOAT4 OR4A5 MYBPH CARD6 WDHD1 IDNK PYCR3 ANLN FABP6 MAP9 ZCCHC9 TREM1 ZKSCAN3 SOHLH2 PITX1 SLC2A4RG GLB1L3 EVA1A ABI3 MYH15 SMG7 OSER1 FUT6 HACD1 MS4A6E LRP3 MTHFSD TBC1D2 MTHFS MAPT OR2T4 AHRR LILRA4 RTF2 ZNF93 HLA-C ZNF681 TPO KRT36 CHPF HEATR6 PTGS1 DIPK1B DNAAF11 DENND2A TMEM201 KHNYN BYSL PPHLN1 DDR1 LRIG1 SLFN13 CPXM2 HLA-DRB5 TNNT1 SGIP1 ICAM5 CYP4B1 GMPR2 IFNA10 OR5M10 TMEM140 TRIB3 METTL18 UNC45B LIAT1 PAQR6 PRR15 CMYA5 ZNF77 ZNF366 KRTAP4-1 CYP4F12 SMTNL1 OPRD1 ZMYM5 CRACR2A OR51E1 VPS13C SLC39A4 FGD2 WDR18 SCO2 TEFM FRMD1 ARFGEF3 ECE2 PSORS1C2 SYNPO2L NQO1 TGS1 CAVIN2 PAMR1 TNFRSF11B IGSF5 CST3 ANKLE1 VNN2 HLA-DPB1 CNPPD1 LOC728392 RCBTB1 PREP FIGNL2 BAZ1A ZNF606 FAAP100 RHOBTB3 CXADR OR8H3 MYLK4 RET ADAMTS10 METTL2B DERL3 TTC39B FGD3 ZNF530 UGT3A1 ATF5 CLUH ZNF75A PIGG B3GALT5 PROSER3 OR5AR1 IQGAP3 RXFP4 TSSC4 ZNF548 OR5AC2 NOP56 PLIN1 PRUNE1 INSM2 TMEM39A GPR108 DST ARHGAP27 SLC9C1

Column: 41467_2023_38374_MOESM3_ESM.xlsx-Supplementary_Data_3-Supplementary_Data_3_Recurrent_genes_over_downsampling_analyses
Caption: To identify genes underlying LOAD we studied 2729 AD patients and 244**1**  Supplementary Data 1-3
Genes (1239): ZNF641 GP6 SFR1 SEMA5B SSX2IP MTHFS PAMR1 SLC30A8 UGT3A1 METTL26 PCDHGB7 SLC15A2 DSCC1 ZSCAN31 DOCK9 RPS6KL1 DDX4 VILL ADAM30 SLC5A10 MC1R PRKACG POLRMT PIH1D1 AKAP13 OR2T6 ICE1 ASB3 CXADR PAQR6 CEACAM5 PSORS1C2 SMCR8 GALNT9 ZNF517 TAS2R31 MAVS RHBDF2 OR4N2 OR5AR1 DENND2A CETN1 CCDC15 TRAF3IP2 BTNL3 MAPKBP1 MAST4 TRIOBP HASPIN ZNF35 MROH6 MGAT1 VWDE DOK7 GTF3A BCL6 SLC17A1 C5orf22 AURKB ITGB4 IFNA4 TTLL11 ZBBX TLR4 SPACA7 STH HLA-DPB1 HTATIP2 ALX4 SERPINF2 USB1 GLB1L3 NSUN4 PRDM11 HSD3B7 PLEKHS1 DDX5 GUF1 KRTAP13-2 MDH1B CCDC180 ZNF683 TFAP2D CALU MFF PRR27 CKAP2L ITSN2 ZNF366 PLEKHM2 DDR1 PIK3CA GLO1 BOD1 SGCD DEFB127 BRWD1 GATM HACD1 WDR18 KIF16B PIK3R1 CFAP65 PAOX GCOM1 FUT8 EXD3 GFPT2 OR10A6 TMPRSS11B SEC14L3 PREP MOGS AGXT2 GNLY HPS4 CHST6 RGSL1 TSC22D1 RESP18 USP47 GBP7 KDELR3 LYZL6 CYP20A1 PRLHR LMBRD1 OR4K14 METTL2B BICC1 PCDHA4 SPOUT1 EIF2A FASTKD5 UBR3 TRAK2 TNN MS4A6E EDRF1 SLC6A5 SGSM2 AKR7A3 TUBB1 ATF5 ZNF3 CISD3 ZNF572 PSRC1 CST3 PCDHGA6 NPNT PSMF1 CCDC7 LYPD5 NAPEPLD DNAAF11 GHR HFM1 RAB3GAP2 BBS5 ART4 EEF1AKMT2 DUS3L UNC13A ADAMTS3 GBP1 CTDNEP1 DNAI2 PSG2 GLIS1 MFHAS1 AUNIP KIF27 TBC1D9B ACSL5 PRC1 ZBTB42 ZNF707 SLC12A5 CES5A FTSJ3 ZNF407 TNFRSF14 OR52K2 DOCK1 GLYAT MMP8 FIZ1 GRIN3B ZNF679 IGSF3 GLS2 KLRB1 PEX1 SELL RASSF10 PGLYRP2 APOE KRTAP15-1 BCL2L13 APOA5 IRF7 CERK OR8B12 EZH2 CA6 CALML6 ERICH6B UGT2A3 RNASE7 DEMA1 PRR4 ZNF573 TNRC18 OR5B3 TEFM CABP5 INSM2 FAM228A DCSTAMP IGSF5 PPP1R18 APOBEC1 MYO5C PRR18 ZWILCH PAICS ETFA BTNL8 LIAT1 CINP SHBG CCDC28B THG1L PCDHB13 FBXO47 KLK11 KIRREL3 DCLRE1B LRRC41 DNAAF4 E2F1 RTP2 USP40 ZNF224 TNK1 KCNMB3 SPRYD4 SOCS7 ECE2 ENKD1 STK4 TSPOAP1 CDC42BPA GPR158 FRMPD2 MACC1 MYPN ZCCHC9 AOX1 EPHA2 CDSN SRRM4 FBXO16 PDE4C GPR148 FSIP1 LGALS14 ZNF180 RTKN2 WNK2 TNRC6C EVI5 CYB5R2 DMAC2L MRGPRX3 PDHX CBR4 IFNLR1 DUSP29 SHARPIN KRT36 MCM3AP APBA1 ZC3H3 PRDM6 PLCD1 INSL5 CD163L1 ATOSA MCMDC2 NEU3 CDC20B APOBR TH NSUN2 TANC1 FAM110D EPHX2 XRN1 CARD6 C3orf18 DEK TMEM39A ARAP1 VPS53 SORBS1 KLC2 ETV7 LRRC75A PIK3AP1 GATB C14orf39 MAP2 PRKCSH PNLIPRP1 TCP11L2 ZC3HC1 GLIS3 CRLF3 SLC25A27 CPXM2 SMTNL1 LYRM2 NUP133 PSG6 VEPH1 LPIN2 C12orf42 RHOT2 RNASET2 RPS6KA2 OR56A5 MMS22L BEST3 CCDC39 ZNF616 TIAM1 RRS1 ZNF92 LILRA6 ITGAX LIME1 PLIN1 SKIC2 NALCN GPR83 LHCGR KIF18A ERCC6L2 PSMB5 PYGO1 EDEM2 KRT19 MDGA1 ZNF93 ZNF519 RB1CC1 POGLUT2 TTC31 GGA2 TMEM132E TEX47 SYT16 ZCCHC14 CDHR5 FASTKD4 LHPP KAZALD1 PLXND1 MPHOSPH10 ZNF132 PARL MRPL52 C8G MTG1 SH2D4B KLRC4 TGM7 KRTAP10-1 ACER3 CLEC3A GSTO2 IGSF10 SMYD2 SEMA4A TAS1R2 STPG4 PRSS53 ENOSF1 MCTP1 LSP1 PCDHGA5 ZNF77 MMP15 MANSC1 IL13 ANKFN1 GM2A USP6 OXNAD1 AZU1 DYDC2 PLBD2 ANKRD34B PCDHA2 ZGRF1 ZNF106 OR51F1 SLC67A2 PCLO PHF1 MYLK4 ZNF462 NAT10 SPATA32 OR51E1 TAAR8 TESPA1 PROSER3 TLR6 MOK ARHGEF33 NAT8 SLC39A11 TYMP IL40 MRPL39 EPSTI1 UNC45B CHUK PCARE OR8H3 TBPL2 SLC24A1 PRR15 BTD PLCH2 CDCA2 EPHX1 SLC5A9 DCAF17 MRPL30 ABCC1 DLG1 PCNX4 KIF12 SHMT1 OR8K1 DNAH3 ZNF606 PARP14 SLC4A1AP SNX31 TTI2 POLG FBXW12 RHOBTB3 ETV3L MRPL28 TARM1 LGALS9 KRTAP12-3 SH3TC1 FIGNL2 PVR ZNFX1 ADCY1 NT5E FOCAD INPP1 RNF43 HTR2A NUP54 MICAL3 MUS81 APLF PSMB4 LRIG1 RWDD3 DOCK5 PPHLN1 ZNF596 RFX1 BRD8 ZFHX3 CRLS1 SLC22A10 XYLT2 CYP4B1 SPATA31H1 OR1S1 KNOP1 OR52E2 METTL25 TMEM213 AK4 CYP2C19 DSG1 OR6C1 DSCAML1 OR2C1 POU5F1B TTC38 MSX2 KDM3A SPG7 PPP1R9A AMACR CENPO CC2D2A AP5B1 KRT2 PITX1 CASQ2 SCN5A PAN2 EHHADH KRTAP10-6 STPG2 NACAD CENPE SERPINA6 ANKEF1 MAPT ZMYM5 BAZ1A CYP4F12 SMPD1 RAMP3 PPP2R5C ZNF700 GPR75-ASB3 PSMD13 METTL18 OR2F1 KRI1 ICAM5 DPP7 INPP5B GCNT4 IGSF9 GZMB BCL2L15 MROH9 LDHAL6B PRSS57 MLXIPL NRG3 AIPL1 PRIM1 PWP2 KCNMB1 FAM161B RGS7BP CLRN3 SDK2 KRT37 AGPAT3 KRT76 LRRC1 PSMG4 LBP TREM1 DDO AKAP6 ALDH7A1 NODAL BTNL2 NAALADL1 PNPLA5 MANEA CNTLN CPNE7 TRIB3 ADAM33 FCN2 GORAB GLI3 ME3 ARHGEF10 GAS2L2 RAD23B LGALS3 MOCS1 MROH1 MOB3C CHRNB1 RAD21L1 CSF2RB ZNF527 CIB4 DGCR2 STK31 LRRC2 ARHGAP12 TRMO GPCPD1 SERPINA5 SOX30 ZNF665 SRSF4 TMEM201 PRAM1 IZUMO1 LRRN3 GC OR5AK2 CTNNAL1 HLA-DPA1 CCNJL RASSF9 ADAMTS4 USP29 ZBED8 OSER1 SELP BRME1 NOM1 OAF MGMT B3GALT5 TTC39B SMG1 SYTL3 TMIGD2 FGA ENPP4 ZNF544 TSSC4 NOP16 BPIFB3 NKPD1 PLXDC2 GLI1 ZFAND4 PKD2L2 OR4A5 DSTYK EPB41L2 PEX26 ITGAL MMAB NLRP10 ASXL3 LITAF PTPRN2 SAMD9 RECK PWP1 GAMT HEATR6 PEX10 CD109 ZNF695 AKIP1 UBASH3B ITGA7 ACCSL CCDC86 TSTD2 GDF5 PEG3 KCNK16 ZNF502 KRTAP3-2 RBM47 SRFBP1 TUBD1 PI16 ZNF804A SCO2 BYSL TPSG1 SYT8 CSF1R ZNF22 ALG1 DNAH11 BUD13 KLK1 PIK3IP1 PCDHA5 CHST13 ZFP62 LEPR ZNF614 FAM193B LRIT3 PHYHIPL ACSM1 HCAR3 UPK1A CPO SPATA21 RAD1 SLC6A20 TTC4 DTL SCARA3 SERPINA1 OR11H4 TNFAIP6 SIGIRR GZMA PCDHB15 ZNF79 TAS2R8 ICAM3 KMT2C ABHD16B DDX51 COL19A1 L2HGDH ST6GAL2 CHDH FAM120AOS ATP8B3 NIPSNAP3B HEXD THEM5 GTPBP10 ZNF208 TAS1R1 CTH DUOXA1 FAAP100 LILRA4 SCRN1 TIMM17A OR52L1 NGFR MBOAT4 TBX18 ZFP36L2 PTPRC SLC10A6 CAPN12 EHBP1L1 PROSER2 BRAT1 FBXW8 VWA3B PELO IL27RA TEX55 SCIN ERCC6 GBP2 MYH11 PLA2G7 FCAR BCO1 PDE7A ACOT12 MYH15 STEAP1B CEP44 RRP12 BTN1A1 TMA16 ZBP1 OR6X1 XRCC1 WDR3 CACNA2D2 RTL10 CSMD1 GLYATL3 MLPH IFI44 ENPP5 FAM171A2 ASB18 SPPL2A CEP63 SMPDL3B LRRC37B ZNF75A SACS DCHS1 FSD2 GART NT5C SPINT3 OR13C8 REV1 SLC6A15 GALNT4 MIS18BP1 ERN1 RNF168 VPS13C OR5B17 POM121 LRRC25 ACCS MTMR2 ISX GPC1 MTA1 ADAM28 GJB3 GLCE C15orf40 LRRC17 PTGDR2 SRGN PTCRA IL12RB1 ANAPC4 KRT6B RBBP8NL COPRS MAP9 MAPK4 DERL3 APOBEC3F LRRN1 TJP3 TRMT6 TPMT SLC1A7 TRPM1 TERB1 LENG8 ZNF680 THBS4 GPR15 FRMPD1 CAMKK1 TECPR2 CAPG LENG1 CCSER2 ZNF404 VMO1 LAMA3 KRTAP4-1 ELOA2 SH2D3A OR10P1 EFCAB3 FGF6 DCDC2 ZNF681 SLC39A4 B4GALNT4 ANXA2R TBX1 MTSS1 TGS1 HSD17B12 FBXO34 ODF4 KLF1 PTPN12 ADRA1A STEAP2 CRB2 TMEM214 ELOVL4 ZNF565 SLC6A12 CCDC66 SORL1 CD300A ACTR8 BCAM HLA-DRB5 EPHA10 RPP21 CHPF SPZ1 IQGAP3 ADGRF1 DACT2 PRDM16 PCDHB14 SLC25A22 NUF2 ASTL DDHD2 CYP2C18 MTHFSD TMF1 ZNF80 SDR39U1 KRTAP16-1 SERPINA10 ZC3HAV1 C20orf96 DHRS4 APOBEC3G RAB36 HRH4 FGD2 OR5AU1 SMARCA2 CFAP69 RAB11FIP1 MELTF ANKRD16 H1-4 DDX11 TP53RK CAVIN2 CACNA1A LIPF PCDHB6 METTL4 MBIP KIF9 SCRN2 FPR1 WNT16 AQP7 IFNE STN1 RBM23 CD226 GPR19 EML1 USP20 BTRC OCEL1 TIMELESS RXFP4 OPN4 MROH2B SLC25A41 TMTC4 ARHGAP5 OR2T4 BMP4 SMG7 SLC4A4 ESD RECQL5 KIAA1217 ZFP69B TRIM5 LRRD1 FANCM ADAR LVRN SIGLEC5 ANO8 PALM PGLYRP3 GATA2 PRR35 TM4SF20 OR7C1 ZNF445 OR2AK2 SPATA22 DOCK4 ERO1B ARHGEF25 FSD1L SLFN13 SNCG NQO1 HOXB1 CDT1 UBP1 YIPF7 DIPK1B D2HGDH ANLN PLA2G4C MASP2 ADAMTSL3 OR7A17 WWTR1 EHD4 SUN1 SIRT6 CCDC136 TMEM82 NBEAL2 TRARG1 SERPINB13 CEP112 UPK3B PIGC SYNPO2L GJA3 DSG4 FAM90A1 MTIF3 PCDHAC1 KRTAP13-4 NOBOX IFNL2 CCT6B AOAH TANGO6 RSPO2 WDHD1 PER3 SNX21 ACTL9 FLVCR1 PINK1 TSPYL4 ZNF177 RFPL2 OR5L1 SPATA7 RNF183 ZNF497 ANKRD18B FLG2 C4orf51 OR4C16 ARHGAP42 TMEM181 OR5AC2 PLPP2 ADAMTS1 TTC21A WDR49 WWC2 NDUFAF1 ZNF654 GARIN4 VNN2 SH2D7 C12orf71 PLCB4 CALHM2 TEX15 MMP17 MFSD6 C2orf69 ZWINT JMJD4 PGP FAM13A OR2AE1 NBN GAK NRN1L SLFN5 PIH1D2 CDC25C GLP2R BICDL2 RICTOR ZNF268 ARHGAP45 TRIM25 FAM217A GOLGA3 NMRAL1 ZNF45 POU6F2 MYSM1 TREM2 TIAM2 EBLN2 HHLA2 LRRC71 COPE MTTP ZNF382 PRKAG3 KRTAP12-2 RPGRIP1 PTX4 TMEM278 CCDC88C PNO1 CFAP157 SUGP1 IGFLR1 UCK1 ASIC3 CSRNP1 PYCR3 CDH17 OR4K13 KIF18B AKAP9 DLGAP2 CLEC12A ABI3 KDF1 ZNF613 CD164L2 CRELD2 IFITM5 PCDHB16 TASOR2 IGFBP1 GLB1 TBC1D2 ZNF235 C2CD3 PABPC4L AP5M1 UBASH3A CNTN3 PAX3 SPON2 OAS2 LTBP3 TAMM41 NLRP8 PNMA8B LRP5 HLA-DOB CENPM ANGPTL8 ABCC10 PTGR1 ZKSCAN2 NXNL1 IBTK LTA TNFRSF13B MTMR11 HIVEP3 CLEC12B USP45 PASK METTL22 RTN4 CMTR2 MTCH2 ITPR3 NHSL1 CST9 ZNF530 LNX2 OR2C3 ATP8B4 LRIT2 OR5H14 MCCC1 ECHS1 IPO4 ARL13B OR51B4 TJP2 AGXT OR10W1 ATF7IP BPI ZHX3 ATXN1 CCDC171 MYBPH ZKSCAN3 MORN2 CCRL2 PRR16 NAXD CEP57 DENND2C CACNA1E KHNYN ATG4B TRERF1 PPT2 ZNF23 ANKRD22 SOHLH2 VASN USP2 ROR1 POC1B-GALNT4 ZNF518B ENPP3 MMRN2 SYNE4 SEC16A LRRC31 CLEC4C HMGB4 TMEM184A DOC2A DPP10 NUP205 SBSPON TMBIM1 MST1R MCEMP1 MEGF11 MPEG1 USP44 GFRA1 OR5M10 CAPN9 CEACAM20 OPRD1 MTX1 HLA-DQA1 OR7G2 SCFD2 CKAP2 KCNJ13 TRIM6-TRIM34 IQCF6 SPAG16 NDUFA10 OR6N2 CNTNAP4 SORD MIA3 FBXO41 PCK1 CLEC4M ODAPH TESK2 ALDH1A2 OPRM1 TEKTL1 FAM170B ELOB BAG3 AHRR ITGAM STARD13 TGFB1 NTAN1 USF3 LRRIQ3 FGD3 HSPA12B LDLRAP1 NCAPG OR1L6 MASP1 CRTC3 ZNF439 ALDH5A1
